Gene lists read by software from the paper's tables and supplementary files (Rummagene). Names were converted to human gene symbols, whatever the organism studied; row order is not kept.

Genes (18): CAAP1, CAMTA1, CTTNBP2NL, DAPK2, HLA-DRB5, IRGC, MAF, MAPK14, MIER3, MON1B, MPPED2, NELL1, OLFM4, PTBP2, RORB, SETBP1, UBE2E3, YY1
Column: v2.xml-Table_2-Nearest_gene; media-1.xlsx-S1-nearest_gene

Genes (21): AKAP1, CAAP1, CAMTA1, CDKN1A, DAPK2, GRIN2A, IRGC, KCND3, KIRREL3, MAF, MIER3, MON1B, MPPED2, NELL1, OLFM4, PTBP2, RORB, SETBP1, SUCLG1, UBE2E3, YY1
Column: v2.xml-Table_2-FLAMES_gene; media-1.xlsx-S1-symbol

Genes (123): AAK1, ABCC11, ACER2, ADGRL1, ANK2, ANKRD12, ARHGEF9, ASH1L, ASTN2, ASXL2, ASXL3, ATF3, ATP7B, BPTF, BRPF1, BRWD3, CACNA1A, CAMK2A, CAMTA1, CDK13, CHD3, CNTNAP2, CREBBP, CSMD1, CTDSPL2, CUX1, DCHS1, DDX1, DDX3X, DEPDC5, DIP2C, DLL1, EBF3, EHMT1, EPPK1, ERCC6L, ERF, FBXW7, FGFR1, FGFR3, FOXP1, GLS, GNAI1, GNAO1, GNB1, GRIN2A, HCN2, HERC1, HNRNPK, ITGB2, JARID2, KAT6A, KAT6B, KCNAB2, KCND3, KDM4B, KDM5B, KDM5C, KIF5C, KIF7, KIRREL3, LAS1L, MACF1, MCMBP, MEF2C, MEIS2, MRTFB, MYH10, NSD1, OPA1, PEX11B, PHF21A, PHKA1, PLEKHA7, POGZ, PPP2R5D, PQBP1, PTBP2, PTCH1, PURA, RAF1, RAP1GAP, RAPGEF2, RBFOX3, ROBO2, SATB2, SCN8A, SET, SETBP1, SETD1A, SETD1B, SETD2, SETD5, SHANK3, SLC6A1, SLC6A8, SMARCA2, SPAST, SPTBN1, SRPX2, SRRM2, STX5, SUCLG2, TAB2, TAOK2, TBK1, TCF20, TENM4, TET3, TNRC6B, TOP2B, TRIM8, TRIP12, UBA6, UBQLN2, UPF2, WDR5, ZBTB18, ZEB2, ZFHX4, ZKSCAN1, ZNF142, ZNF512B
Column: media-1.xlsx-S2-Gene

Genes (14): ABHD12B, ANAPC4, ATOH1, FBXO5, FGFRL1, GPX6, HLA-DRB5, IRGC, MAPK14, MTCL3, PLGRKT, REG3G, UBE2E3, ZDHHC14
Column: media-1.xlsx-S6-nearest_gene

Genes (15): ABHD12B, ATOH1, CDKN1A, CTNNA2, DGKQ, FBXO5, HLA-E, PLAUR, POU5F1, PTPRK, RLN1, SUCLG1, UBE2E3, ZCCHC4, ZDHHC14
Column: media-1.xlsx-S6-FLAMES_symbol

Genes (10): CDC14C, CDH4, KCNS3, NEK7, PTGR1, RXRA, SIPA1L2, SLC39A12, SLIT3, TUSC3
Column: media-1.xlsx-S7-nearest_gene

Genes (13): ABCA13, BACE2, BLOC1S5, CACNB2, CDH4, DMRTA1, KCNS3, NEK7, RXRA, SGCZ, SIPA1L2, SLIT3, ZNF483
Column: media-1.xlsx-S7-FLAMES_symbol

Genes (16): CDC14A, CDH18, CDH5, COG7, FMN1, FOXL1, GHITM, INMT, ISL1, KLHL25, PITRM1, PPP1R3B, PTPRD, SOX6, ZFR, ZNF544
Column: media-1.xlsx-S9-nearest_gene

Genes (15): AGBL1, CDC14A, CDH18, CDH5, FMN1, FOXL1, GHITM, ISL1, KLF6, PPP1R3B, PTPRD, SCNN1B, SOX6, ZFR, ZNF544
Column: media-1.xlsx-S9-FLAMES_symbol

Genes (7): FNDC3A, INSM2, ISL1, PCDH9, SOX4, TFAP2D, ZNF544
Column: media-1.xlsx-S11-nearest_gene

Genes (9): BAZ1A, CDKAL1, CSNK1E, FNDC3A, ISL1, PCDH9, TFAP2D, TMEM132C, ZNF274
Column: media-1.xlsx-S11-FLAMES_symbol

Genes (20): ADGRL3, ARMC2, CAMTA1, CTNND2, GRM5, IRS2, KCTD10, LRP1B, MITF, MMAB, MYO16, PTBP2, SGCD, SLC39A8, SOX5, SRPK2, TMEM71, TSHZ2, UBAP2, VRK2
Column: media-1.xlsx-S14-Gene_L2G

Genes (17): ADGRL3, CAMTA1, CTNND2, FANCL, IRS2, KCTD10, LRP1B, MITF, MMAB, MYO16, NUDT12, PHF20L1, SLC39A8, SOX5, SRPK2, UBAP2, VRK2
Column: media-1.xlsx-S14-nearest_gene_s

Genes (20): CAAP1, CAMTA1, CDKN1A, DAPK2, GRIN2A, IRGC, KCND3, KIRREL3, MAF, MIER3, MON1B, MPPED2, NELL1, OLFM4, PTBP2, RORB, SETBP1, SUCLG1, UBE2E3, YY1
Column: media-1.xlsx-S15-locusGene

Paper: PMC13596587
